Paper: PMC6525241
Gene lists read by software from the paper's tables and supplementary files (Rummagene). Names were converted to human gene symbols, whatever the organism studied; row order is not kept.

Column: 41598_2019_43992_MOESM1_ESM.docx-3-Symbol
Caption: whose mutational status of KRAS, INK4A, TP53, and SMAD4 has been previously determined (Table **S1**)  Supplemental Data
Genes (13): BMI1, CDH1, CDH2, DAB2, NANOG, POU5F1, PPIH, SNAI1, SNAI2, SOX2, VIM, ZEB1, ZEB2
